Paper: PMC11022921
Source: Rummagene, which extracts columns of genes from supplementary tables. Genes are given as human symbols even where the study used another organism, and not in the table's order.

Column: IRNF_A_2338931_SM3326.pdf-0-Protein_name
Genes (28): CCAR1, DDX27, DNAJC9, EWSR1, LUC7L, LUC7L2, LYAR, METAP2, NACA, NOL6, NOP58, POP1, PRP4K, PRPF3, RBM25, RPF2, RPL18A, RPL22, RRP9, RSL1D1, SART1, SART3, SF3B2, SNRNP200, SRP72, SRRM1, TCOF1, TRMT10A

Column: IRNF_A_2338931_SM3326.pdf-1-NOP56
Genes (37): DDB1, DKC1, EFTUD2, EIF1AX, EIF2S1, ESYT2, FIP1L1, HNRNPA2B1, HNRNPD, INO80B, MYBBP1A, PRPF8, RPL14, RPL17, RPL23A, RPL24, RPL26, RPL27, RPL27A, RPL28, RPL31, RPL35A, RPL36, RPL6, RPL7, RPL7A, RPS14, RPS20, RPS23, RPS24, RPS25, RPS6, RPS8, SRSF2, SSB, TSR1, YBX1

Column: IRNF_A_2338931_SM3326.pdf-2-RPL19
Genes (34): ABI1, ANXA6, ATP5F1B, CSNK2A2, CSNK2B, CTR9, FRG1, HSP90AA1, LUC7L3, MTDH, NUCLEOLIN, PIP4K2A, PIP4K2C, PRPF40A, RPL13, RPL13A, RPL35, RPL4, RPL5, RPS18, SEC62, SET, SMARCA2, SREK1, SRP14, SRPK2, SRSF11, SRSF3, SSBP1, SUB1, TCERG1, TOP1, UBTF, XRCC5

Column: IRNF_A_2338931_SM3326.pdf-3-Unnamed_0
Genes (33): ANXA1, AP2B1, AP2M1, ARL6IP4, CDC42, CDK11B, CMAS, CSNK2A1, CYFIP2, GMIP, H1-0, H1-10, HNRNPC, IDH2, ITGB3, MYH10, MYH9, MYL4, NCKAP1L, PARP1, PFN1, PIP4K2B, RAC1, RAD23B, S100A9, SYTL1, TAOK1, TAOK2, TAOK3, UBE2N, YWHAG, YWHAQ, YWHAZ

Column: IRNF_A_2338931_SM3326.pdf-4-HIST2H3PS2
Genes (38): AP2A1, ARRB1, ARRB2, ATP5F1A, CAT, CAVIN2, CKAP4, CLIC1, FGB, GAPDH, GZMA, GZMB, GZMH, GZMK, H1-2, H1-3, H1-4, H1-5, H2AC21, H2AC6, H4C5, HBG2, HMGA1, HMGB2, HSPD1, LDHB, LMNB1, MACROH2A1, MECP2, PACSIN2, PDIA3, RAB5C, RPL29, RPL8, SNX18, TUBA1C, UBA1, UBE2O

Column: IRNF_A_2338931_SM3326.pdf-5-ALDOA
Genes (40): ACTN1, ACTN4, ARHGDIB, AZU1, CAPZB, DBT, EFHD2, EZR, FLNA, GANAB, GNAI2, GSN, GZMM, HBB, HLA-B, HPSE, HRNR, LCP1, MAGT1, MCCC1, MCCC2, MPO, MSN, MYO18A, PCCA, PCCB, PDIA5, PDIA6, PPIB, PRDX6, RNASE3, SPTAN1, SPTBN1, TALDO1, THBS1, TKT, TLN1, TMEM109, TMOD3, VIM

Column: IRNF_A_2338931_SM3326.pdf-6-PF4
Genes (38): ACTG1, ARHGAP4, ARHGDIA, CAPG, CAPZA1, CORO1A, CTSG, DEFA3, ELANE, EPB41, EPB41L2, EPB41L3, FERMT3, FGA, FGG, H2BC13, HBA1, IFI16, LSP1, LTF, MINK1, MNDA, MYL12A, MYL6, PKM, PPIA, PTPN6, RPL3, RPL32, RPS27A, S100A8, SLK, STK10, SYTL4, TPM3, TPM4, VCL, XRCC6

Column: IRNF_A_2338931_SM3326.pdf-7-TPM1
Genes (5): ATP5F1B, DTD1, H2AC21, RNH1, SPINT2
